Paper: PMC9618530
Source: Rummagene, which extracts columns of genes from supplementary tables. Genes are given as human symbols even where the study used another organism, and not in the table's order.

Column: 415_2022_11307_MOESM4_ESM.xlsx-Sheet1-Missensse_Variants_MPC_3; 415_2022_Article_11307.nxml--Gene
Caption: Supplementary file4 (XLSX 78 KB)
Genes (32): ADCY5 ANO3 ATF4 ATP1A3 CACNA1A CIZ1 COL6A3 EIF2AK2 GCH1 GNAL HPCA KCNA1 KCNMA1 KCTD17 KMT2B MECR NKX2-1 PNKD PRKRA PRRT2 RELN SCN8A SGCE SLC2A1 SPR TAF1 TH THAP1 TOR1A TUBB4A VPS16 VPS41
